Paper: PMC11040354
Source: Rummagene, which extracts columns of genes from supplementary tables. Genes are given as human symbols even where the study used another organism, and not in the table's order.

Column: ADVS-11-2307280-s001.pdf-115-Unnamed_0
Genes (6): KLRD1 GNLY NCAM1 KLRF1 NKG7 GZMA

Column: ADVS-11-2307280-s001.pdf-117-gene
Genes (84): MSN LSP1 ARHGDIB GLIPR2 S100A11 ACTB FCGR3A AKR1C3 EFHD2 HLA-B MAPK1 GZMM GZMB CTSW HES6 ACTG1 CHST2 IGFBP7 CALM1 TMSB10 ARPC3 KLRB1 RAC2 NKG7 SYNGR1 CD99 GZMA SH3BGRL3 EMP3 LGALS1 PSME2 PTGDS FCRL6 TPM3 CST7 SPON2 FGFBP2 CTSD MYL6 KIR2DL3 MYL12B EVL PPP1CA CD247 MARCKSL1 FLNA CLIC1 CAPZB S100A6 FCER1G CX3CR1 APLP2 HMOX2 UBB ARPC1B DBI PFN1 ARPC2 MYL12A CCL4 ADGRG1 ANXA2 AK5 PRF1 CD6 S100A4 MYOM2 ALOX5AP RHOC PLAC8 CFL1 PRSS57 SERF2 CORO1A ABHD17A CALR CLIC3 TTC38 ITGB2 WDR1 ITGB7 TMIGD2 LAIR2 TLE5

Column: ADVS-11-2307280-s001.pdf-117-gene_1
Genes (85): GNG2 KIR3DL2 PDIA6 TLN1 TES NCR3 ZEB2 IFI27L2 PSAP APOBEC3C UBL5 P4HB COX6C IL32 CAP1 CD38 CISD3 TMED9 HAVCR2 ITGAL SPN MTSS1 RAC1 EBP ATOX1 PRSS23 RAP1B TMEM258 SUB1 TRAPPC1 ANXA4 GNG5 MYDGF HSPA5 PPP1R18 MANF CD160 NEDD8 SPCS2 S100B STARD3NL CYRIB PCBP1 CST3 TBC1D10C OSTF1 PGAM1 SCP2 DDIT4 CD164 VASP PRDX5 FGR ZNHIT1 TPM4 RHOA CALM3 PSMA7 FERMT3 ABI3 PPIB GLRX NDUFA12 PDIA3 CCL3 ISG15 LY6E LAT2 PREX1 TMEM59 DHRS7 GIMAP7 MICOS10 ENO1 SDF2L1 CYCS MMP23B UCP2 FEZ1 DYNLL1 CTSC DYNLRB1 NDUFB2 LCP1 AGTRAP

Column: ADVS-11-2307280-s001.pdf-117-gene_2
Genes (85): KLRC1 RPS5 RPS12 RPL12 MCUB RPS28 RPL23A RPL21 RPS16 CD44 RPL3 RPS24 RPS20 RPLP2 RPS21 RPS27 EEF1B2 RPS23 RPL8 CAPN12 GZMK RPL10 RPL32 RPL13A RPL37A RPL18A RPS29 RPS2 RPL5 RPS17 AREG RPS15A RPS3 RPL34 CXCR4 RPL28 RPS19 RPS18 RPL31 RPL9 RPS13 RPL36 RPLP1 RPS4X RPL27A TPT1 RPL10A RPS14 RPL39 XCL1 DUSP1 CMC1 RPS9 RPL18 RPL26 MAFF RPL35A RPS7 RPLP0 COTL1 RPL13 RPL17 RPL19 SELL RPL37 NFKBIA RPL35 RPSA RPL36A RPL29 RPS3A RPS27A RPL41 RPS6 NOP53 DUSP2 RPS8 RPS25 ZFP36L2 RPL7 XCL2 FOS EEF1A1 RPL6 RPL30

Column: ADVS-11-2307280-s001.pdf-118-gene; ADVS-11-2307280-s001.pdf-119-gene; ADVS-11-2307280-s001.pdf-120-gene; ADVS-11-2307280-s001.pdf-122-gene
Genes (49): UBB CD247 S1PR5 C12orf75 GZMA GZMM CD160 CHST2 GZMH HLA-C CCL4 IFITM1 PRSS23 KLRD1 PLAC8 KLRF1 GZMB PTGDS ABHD17A NCR3 KLRB1 PRF1 IGFBP7 ADGRG1 CTSW EFHD2 FCGR3A CD7 SPON2 ITGB2 NKG7 FGFBP2 CST7 KLRC1 HCST CMC1 MATK CLIC3 ARL4C HOPX APMAP GNLY MYOM2 TTC38 LITAF CCL5 IL2RB CHST12 DDIT4

Column: ADVS-11-2307280-s001.pdf-118-gene_1; ADVS-11-2307280-s001.pdf-119-gene_1; ADVS-11-2307280-s001.pdf-120-gene_1; ADVS-11-2307280-s001.pdf-121-gene_1; ADVS-11-2307280-s001.pdf-122-gene_1
Genes (45): DHRS7 IL2RG EVL TNFRSF18 ID2 PRKCH CCL3 CEP78 PYHIN1 ARPC5L DUSP2 HLA-A AKR1C3 CALM1 XCL2 ZAP70 PTGDR PFN1 SH2D1B TBX21 BIN2 MYL12A RHOC SUN2 AREG APOBEC3G HLA-E TPST2 RAP1B JAK1 S100B TXK CD99 DOK2 FCRL6 PLAAT4 C1orf21 RAC2 SAMD3 MYO1F IFITM2 CD63 LAIR2 RUNX3 CCND3

Column: ADVS-11-2307280-s001.pdf-121-gene
Genes (45): IL2RB CD7 LITAF GZMM KLRD1 CHST12 SPON2 TTC38 HLA-C HCST NCR3 CTSW GZMB CMC1 GZMA IFITM1 ARL4C KLRC1 CD247 ABHD17A GNLY FGFBP2 NKG7 CCL5 UBB FCGR3A PTGDS PRSS23 S1PR5 C12orf75 CST7 DDIT4 ADGRG1 GZMH KLRB1 CLIC3 CCL4 KLRF1 IGFBP7 CHST2 MATK PRF1 HOPX APMAP MYOM2

Column: ADVS-11-2307280-s001.pdf-123-gene
Genes (18): SELL LGALS1 IGFBP7 XCL1 PRF1 FCGR3A NFKBIA PTGDS GZMK COTL1 FGFBP2 XCL2 MYOM2 SPON2 S100A4 FOS CD44 DUSP2

Column: ADVS-11-2307280-s001.pdf-123-gene_1
Genes (26): IL32 FCGR3A PTGDS AKR1C3 GZMK DUSP2 CD44 CD52 XCL2 NCOR2 IGFBP7 S100A4 SPON2 FGFBP2 IL7R FOS FCER1G CD3D XCL1 PRF1 SELL MYOM2 CD3G COTL1 CD3E LGALS1

Column: ADVS-11-2307280-s001.pdf-124-gene
Genes (27): NFKBIA FCGR3A CD3E IGFBP7 IL32 NCOR2 PTGDS CD3G FGFBP2 SPON2 MYOM2 FOS IL7R CD44 XCL1 CD3D FCER1G CHST2 CD52 PRF1 XCL2 GZMK DUSP2 AKR1C3 SELL COTL1 LGALS1

Column: ADVS-11-2307280-s001.pdf-124-gene_1
Genes (25): CD3G IL7R FOS XCL2 COTL1 NFKBIA SPON2 PRF1 CD44 SELL NCOR2 CD52 PTGDS FGFBP2 FCGR3A GZMK IL32 CD3E IGFBP7 AKR1C3 FCER1G DUSP2 XCL1 MYOM2 CD3D

Column: ADVS-11-2307280-s001.pdf-125-gene
Genes (29): NFKBIA FGFBP2 SELL XCL1 CD3G CD8A GZMK MYOM2 FOS PRF1 IGFBP7 KLRC1 CD3E CD44 IL32 SPON2 CD3D FCGR3A PTGDS XCL2 AKR1C3 CD8B FCER1G VIM DUSP2 NCOR2 IL7R CD52 COTL1

Column: ADVS-11-2307280-s001.pdf-125-gene_1
Genes (31): KLRC1 CD44 NCOR2 IL7R COTL1 PTGDS SPTSSB FOS XCL2 XCL1 IFITM3 SPON2 SELL CD3D PRF1 NFKBIA DUSP2 CD52 LTB CAPG GZMK CD3E IL32 FCER1G FGFBP2 FCGR3A AKR1C3 AREG IGFBP7 CD3G MYOM2

Column: ADVS-11-2307280-s001.pdf-128-gene
Genes (49): TNFRSF18 GZMH AHCYL1 SMAP2 PHC2 SORT1 PGD CSF3R FCGR3A EVI5 FBXO6 TGFBR3 STMN1 PABPC4 PSMA5 DRAM2 LCK XCL1 RHOC HLA-DPA1 MIB2 AK2 CCL5 NASP RPL11 CD52 ARMH1 VAV3 DHRS3 CD44 PDE4B FGFBP2 IGFBP7 RBP7 SPON2 PRF1 IFI44L RPS8 MMP23B GZMB RUNX3 EFHD2 CDA COTL1 GZMK CITED4 RPL22 CCDC28B CST7

Column: ADVS-11-2307280-s001.pdf-128-gene_1
Genes (49): PRPF38B HENMT1 TGFBR3 PDE4B ARMH1 RBP7 XCL1 PRF1 AHCYL1 CCL5 PPT1 FHL3 NASP USP1 SORT1 EVI5 SPON2 HLA-DPB1 FBXO6 CST7 PGD PLK3 CITED4 JAK1 COTL1 RPL22 GZMK PSMA5 IFI44L MIB2 SMAP2 CSF3R FGFBP2 RPS8 DENND2D GZMH MMP23B IGFBP7 TNFRSF18 GZMB RHOC GBP5 PABPC4 CD44 VAV3 FCGR3A CD53 DRAM2 EBNA1BP2

Column: ADVS-11-2307280-s001.pdf-129-gene
Genes (48): IFI44L IGFBP7 COTL1 PRF1 RHOC SORT1 RPS8 CCDC28B AHCYL1 TSPAN2 DENND2D TGFBR3 PDE4B PPT1 PABPC4 ARMH1 EVI5 CCL5 CST7 USP1 GBP5 NASP PHC2 GZMH FCGR3A MMP23B PSMA5 TNFRSF18 SPON2 MIB2 PTAFR DRAM2 RPL22 FGFBP2 VAV3 CD44 CSDE1 PLK3 AK2 CSF3R HENMT1 LCK CITED4 SMAP2 XCL1 HLA-DPA1 GZMB JAK1

Column: ADVS-11-2307280-s001.pdf-129-gene_1
Genes (49): MYL12A SH3BGRL3 EFHD2 ARPC2 IGFBP7 LGALS1 CISD3 CST7 S100A4 TMSB4X SERF2 PLAAT4 S100B POMP CCL5 PPDPF ASCL2 MYOM2 FGFBP2 UBL5 GNG2 CFL1 CEBPB TMSB10 SCP2 ABHD17A PRR13 C12orf75 S100A6 PPP1R18 AKR1C3 EMP3 CCL4 IFI27L2 TTC38 MYL6 GZMB KLRB1 LAIR2 PFN1 NKG7 HDDC2 SPON2 PTGDS SUB1 ALOX5AP DBI GZMH ACTB

Column: ADVS-11-2307280-s001.pdf-130-gene
Genes (48): RPL8 GZMK KLRC1 LTB SELL XCL2 CAPG RPLP1 JUN SPTSSB RPS23 RPLP0 CD74 COTL1 RPS15A EEF1A1 CD2 RPS2 RPL32 RPS24 RPS21 CAPN12 IL7R RPS12 PIK3R1 TPT1 RPL13A DUSP1 RPS18 CD44 RPL13 RPL18A RPL36A RPL37 XCL1 AREG IFITM3 MAFF EEF1B2 RPS5 RPL10A DUSP2 NFKBIA FOS SOCS1 RPS8 CMC1 RPSA

Column: ADVS-11-2307280-s001.pdf-130-gene_1
Genes (27): SUN2 MT-ND2 PTPRC SPON2 MT-ND5 ITGB2 MT-ND1 PRF1 HLA-A HLA-C FCGR3A DDX5 MT-ATP6 SON HLA-B CXCR4 MT-ND4 MT-ND3 HLA-E MT-CO1 MT-ND6 MT-CO3 ZBP1 MYO1F MT-CYB MT-CO2 PDIA4

Column: ADVS-11-2307280-s001.pdf-131-gene
Genes (48): CD44 PRF1 DENND2D IFI44L PTAFR SMAP2 FGFBP2 PHC2 RPS8 RBP7 SORT1 RPL22 TNFRSF18 ARMH1 IGFBP7 PSMA5 CSDE1 TSPAN2 CSF3R GBP5 XCL1 NASP COTL1 GZMH CST7 FCGR3A MMP23B SPON2 EVI5 MIB2 PABPC4 PLK3 EBNA1BP2 LCK AHCYL1 DRAM2 JAK1 TGFBR3 PPT1 FHL3 GZMB USP1 PDE4B HENMT1 CITED4 RHOC CCDC28B VAV3

Column: ADVS-11-2307280-s001.pdf-131-gene_1
Genes (46): EEF1A1 SH3BGRL3 IFI27L2 CCL5 PRSS23 CX3CR1 PTGDS MYOM2 SPON2 PLAAT4 DBI IGFBP7 SELL S100A6 ALOX5AP AKR1C3 CST7 CEBPB XCL2 CAPG HDDC2 ACTB GIMAP7 TTC38 PPP1R18 GNG2 XCL1 C12orf75 DHRS7 SPTSSB ARPC2 LGALS1 FCGR3A GZMH NKG7 CFL1 ASCL2 EFHD2 CCL4 S100A4 S100A11 GZMB RPS2 FCRL6 FGFBP2 GZMK

Column: ADVS-11-2307280-s001.pdf-132-gene
Genes (48): FCGR3A FGFBP2 ACTB CX3CR1 SPON2 CFL1 DBI CCL5 ALOX5AP S100A6 MYOM2 TTC38 GZMH ASCL2 ARPC2 CST7 GNG2 GIMAP7 EMP3 S100A11 ADGRG1 PPP1R18 PRSS23 CCL4 C12orf75 SELL GZMB GZMK XCL1 PTGDS FCRL6 EFHD2 AKR1C3 SPTSSB DHRS7 XCL2 EEF1A1 ABHD17A CEBPB NKG7 HDDC2 CAPG PPDPF IGFBP7 S100A4 SH3BGRL3 IFI27L2 LGALS1

Column: ADVS-11-2307280-s001.pdf-132-gene_1
Genes (46): AREG RPS18 IL7R FOS KLRC1 RPS12 CD44 IFRD1 RPL13A MT-ATP6 ZFP36L2 MAFF MT-ND2 IER2 RPL13 RPL32 SOCS1 RPL10A RPLP1 NFKBIA IFITM3 RPL8 RPS2 CD74 RPL36A MT-CO2 RPS23 RPLP0 LTB CMC1 PIK3R1 MT-CO1 EEF1B2 DUSP2 RPSA COTL1 RPL37 RPS24 MCUB PRF1 RPS15A JUN DUSP1 PPP1R15A TPT1 CD2

Column: ADVS-11-2307280-s001.pdf-133-gene
Genes (49): SPON2 SPTSSB GZMK CX3CR1 LGALS1 GIMAP7 S100A6 TTC38 C1orf21 GNG2 CCL5 AKR1C3 S100A4 FCRL6 ABHD17A PRSS23 DHRS7 C12orf75 SELL GZMH NKG7 DBI CFL1 ADGRG1 S100A11 PPP1R18 ACTB EEF1A1 CAPG ASCL2 GZMB FCGR3A FGFBP2 HDDC2 PTGDS RPS2 ARPC2 RPS15A EFHD2 IGFBP7 IFI27L2 XCL2 CST7 SH3BGRL3 CEBPB CCL4 MYOM2 XCL1 ALOX5AP

Column: ADVS-11-2307280-s001.pdf-133-gene_1
Genes (50): GZMB DBI TLE5 SCP2 PPDPF EFHD2 CEBPB LGALS1 C12orf75 S100A4 PRR13 UBL5 ATP5ME ABHD17A PFN1 UCP2 CST7 ARPC2 S100A11 S100A6 PPIA CCL5 TMSB10 ASCL2 GZMH KLRB1 SUB1 POMP EMP3 AKR1C3 SH3BGRL3 CCL4 SPON2 UQCR11 SERF2 PTGDS CFL1 IFI27L2 IGFBP7 NKG7 TMSB4X MYL12A NDUFB7 HDDC2 MYL6 ACTB GNG2 PLAAT4 FGFBP2 PPP1R18

Column: ADVS-11-2307280-s001.pdf-134-gene; ADVS-11-2307280-s001.pdf-135-gene_1
Genes (49): RPL13 LTB RPL36A NFKBIA CAPN12 CD74 TCF7 CAPG XCL1 RPL37 RPLP1 CMC1 RPL34 MAFF RPS15A RPSA GZMK CD2 FOS EEF1A1 SPTSSB RPS23 COTL1 RPS12 RPL8 RPS5 CD44 C1orf21 AREG IFITM3 S100B RPL32 RPL10A DUSP2 DUSP1 KLRC1 RPS24 RPL13A SELL IL7R LAIR2 RPS2 EEF1B2 MYOM2 XCL2 SOCS1 RPLP0 RPS18 TPT1

Column: ADVS-11-2307280-s001.pdf-134-gene_1
Genes (34): MT-CO3 MT-ND6 MT-ND5 SUN2 MT-ND1 SON MT-ATP6 HLA-E MT-CO2 PDIA4 MYO1F JUN HLA-B IER2 TAGLN2 HLA-C PRF1 MT-ND2 MT-CYB MT-ND3 ITGB2 CXCR4 PDIA3 FCGR3A ZFP36L2 MT-CO1 HSPA5 HLA-A DDX5 PIK3R1 MT-ND4 CTSW SPON2 PTPRC

Column: ADVS-11-2307280-s001.pdf-135-gene
Genes (49): ACTB IGFBP7 AKR1C3 HDDC2 GZMH NKG7 GNG2 CEBPB IFI27L2 CCL4 PPDPF PTGDS UQCR11 NDUFB7 CST7 GZMB ABHD17A SERF2 C12orf75 FGFBP2 DBI ARPC2 TLE5 S100A11 CFL1 TMSB4X PPIA LGALS1 ATP5ME MYL6 UBL5 SUB1 CCL5 PRR13 PFN1 MYL12A SPON2 S100A6 TMSB10 UCP2 PLAAT4 ASCL2 EFHD2 SCP2 SH3BGRL3 EMP3 POMP S100A4 PPP1R18

Column: ADVS-11-2307280-s001.pdf-136-gene
Genes (49): ASCL2 MYOM2 FCRL6 CCL4 DHRS7 EEF1A1 S100A4 PRSS23 S100A11 CFL1 NKG7 TTC38 FGFBP2 XCL2 FCGR3A S100A6 GIMAP7 DBI ALOX5AP SPTSSB AKR1C3 ACTB EFHD2 ABHD17A C12orf75 ADGRG1 SELL PRF1 SH3BGRL3 SPON2 HDDC2 CCL5 XCL1 GNG2 CEBPB ARPC2 PPP1R18 RPS15A CAPG GZMH CST7 PTGDS GZMK IGFBP7 LGALS1 IFI27L2 CX3CR1 RPS2 GZMB

Column: ADVS-11-2307280-s001.pdf-136-gene_1
Genes (47): COTL1 CD74 RPL36A EEF1B2 RPL13A ZFP36L2 DUSP2 SOCS1 IFRD1 PIK3R1 MCUB MT-CO2 AREG RPL8 NFKBIA RPLP1 JUN FOS RPS24 TCF7 RPL37 RPLP0 RPL10A TPT1 MT-ND2 MT-CO1 RPS12 RPS23 LTB RPS8 RPSA RPL13 KLRC1 RPL32 RPS18 IFITM3 IL7R MAFF DUSP1 PPP1R15A CMC1 RPS5 IER2 MT-ATP6 CD2 CD44 SPON2

Column: ADVS-11-2307280-s001.pdf-137-gene
Genes (48): GZMB ASCL2 TTC38 ALOX5AP LGALS1 AKR1C3 DBI ARPC2 S100A6 FGFBP2 RPS2 CX3CR1 CST7 PTGDS GZMK FCRL6 ADGRG1 CFL1 GIMAP7 IFI27L2 CAPG XCL2 NKG7 HDDC2 PPP1R18 FCGR3A ACTB C12orf75 GZMH KIR2DL3 RPS15A SH3BGRL3 LAIR2 PRSS23 ABHD17A GNG2 CEBPB CCL4 XCL1 DHRS7 S100A4 EFHD2 SPTSSB EEF1A1 CCL5 SPON2 SELL IGFBP7

Column: ADVS-11-2307280-s001.pdf-137-gene_1
Genes (48): RPLP0 CMC1 ZFP36L2 RPL8 KLRC1 LTB IL7R CD74 MT-CO1 MAFF TPT1 MT-CO2 RPL36A MCUB MT-CO3 MT-ND4 DUSP1 RPL37 MT-ATP6 FOS RPS23 RPSA RPS24 PPP1R15A RPL13 PRF1 SOCS1 RPL13A TCF7 RPLP1 RPL32 NFKBIA RPS8 PIK3R1 AREG IER2 IFITM3 CD44 DUSP2 COTL1 CD2 JUN RPS18 RPL10A RPS12 EEF1B2 MT-ND2 IFRD1
